Paper: PMC9374162 (part 1 of 3)
Gene lists read by software from the paper's tables and supplementary files (Rummagene). Names were converted to human gene symbols, whatever the organism studied; row order is not kept.

Column: mmc4.xls-KD_gene_list_heatmap_235_genes-Gene_name
Caption: due to KRAB-ZFA expression in SKNMC and A673 cells, respectively (Figures 3G and S4A; **Table S3**)  Table S3. 235 genes and their log2 fold change over control by overexpression of KRAB-ZFA in SKNMC or A673, related to Figure 3
Genes (187): MUC19, RAX, RHOH, MAPT, BAIAP3, TMEM229A, ERICH5, ADGRG7, NXT2, TICRR, SPATA6L, SYT12, SH2D1B, GLCE, SORD, ABCA13, PRRT4, ERN2, NEUROD6, CEACAM5, UGT3A1, TRMT9B, MYOM2, GSTM3, CGREF1, NWD1, RNF141, RUFY4, GSTM4, MAB21L3, OTX2, CPLX4, FEZF1, H1-3, MYO16, DLGAP1, H3C6, KLHL13, GBP6, CCK, ATP5MC1, FDX1, SPATA13, KCNE3, KCNN1, TMEM244, LIPI, WWOX, CCND1, UGT3A2, CDH23, FGF14, LACRT, RFC4, SNF8, SLFN12L, TSPAN8, PRR5L, HSD11B1, SLAIN1, RASAL3, ADRA2C, SLC30A3, POU3F1, ETV5, NR1H4, PPP1R1A, H3C4, DCDC2, C1orf226, JARID2, RBM11, RUBCNL, KMO, SH3PXD2A, DUSP26, BASP1, AMN1, H2AC8, CSPG5, LOXHD1, NKX2-2, ABI3, C6, SERPINB13, SCNN1G, LIPT2, H2BC5, EZH2, MACROH2A2, ARX, GFOD1, ARTN, FCGRT, LRFN2, CYRIA, YPEL5, GADL1, GOT1L1, KCNA2, OLFM1, SOX6, CYP2J2, SLC19A3, BEST1, GYG2, SYT6, ST6GAL1, MYEOV, AGR2, IGF2BP1, DAW1, STEAP1, XG, PLPP6, FNBP1, GNGT2, OR4E2, TRPM4, UTS2, PREX1, ADRB3, CHAT, BCAS4, H1-4, ADRB1, CARD11, LRATD2, ASIC2, KIF4B, POP1, GSTM1, ACTN2, STEAP2, TPSAB1, GIP, ITPRID1, OPCML, SLFN13, DNAJC5G, SLC24A3, SLC35F3, GNA14, CACNB2, GPR160, RAB3IL1, CER1, RIDA, RNF182, HOOK1, H4C4, PDE1B, APCDD1, ZRANB2, RHCG, AADACL4, H4C3, ABHD6, CEACAM7, CIROZ, IRAG1, GRP, HMGB1, CAMK1G, GUCY2F, DLG2, TOX2, SLC17A7, CPB2, MTERF1, CYP4F22, CEACAM6, APOL5, ABHD3, LRRC63, HLF, SKA3, METTL24, PNOC, VAX1, PRKCB, APOH, KLF15, GPR174, PHOSPHO1, NOS1AP, SLFN12

Column: mmc6.xlsx-SKNMC_downregulated_genes-Gene_name
Caption: a handful of genes with GGAA repeats located within their promoters (Figure S4D and **Table S5**)  Table S5. All genes that were up- or downregulated (1.5-fold, p value <0.01) by overexpression of KRAB-ZFA in SKNMC, A673, or HEK293T, related to Figure 3
Genes (1370): KLF7, PBRM1, WNT10B, MATN4, PAWR, NOC3L, GNGT2, BORA, TXLNG, LHFPL6, VAMP2, PROK2, C2orf68, CBR4, FAM162A, ZNF460, GTF2H3, RAD52, ANKRD44, PRKAB2, CDH23, NHLRC2, CBX8, NPW, SPATA6L, PARP8, BDP1, SOX6, PRLR, SCNN1G, PRIMPOL, DHFR2, USP25, N4BP2, KRT25, HMGN5, ATG2B, AADACL4, TRPM8, CDCA7L, TUBE1, DMTF1, ATP2B3, CMKLR2, SHANK1, NR0B1, RPF2, COL16A1, NCAM2, MAK16, ATIC, SH3GL3, HDAC4, TATDN1, OPLAH, GLI1, CCND1, CPEB4, HAP1, TMEM42, CREG1, DEPDC4, RAB26, CCDC171, UQCC3, STX17, MUC3A, GABRE, S100PBP, ZBTB7B, SLC24A3, COPS7A, ANGPTL4, SERPINF1, C4orf17, VCAM1, FAT4, ZFP62, XRCC3, UBXN8, DUSP9, GPD1L, ATF5, SFMBT2, WDR12, GALNT17, PLCB2, GNL3, ZNF605, CDKL1, RIDA, TRMT9B, CYP4F22, FAM181B, RUVBL1, FSAF1, KLHL17, MPI, MTREX, LIN7B, LSAMP, EXOSC5, CSMD1, GABPB2, MYO10, KCNAB3, CTSK, SYTL1, STAU2, AFG2B, TIMP3, ATR, NUBPL, AFG1L, TRMT5, H1-4, CACNA1A, SPDL1, PLEKHA7, MLXIPL, RIOK1, EIF5, EGR2, PUS10, IL1RAP, TRMT10A, MECR, EML2, OTUB2, ENPEP, MROH2A, LPO, ENOX2, NDUFS7, EPRS1, SARS2, C5orf34, SNX24, LETMD1, HLCS, USP40, PRR5L, CAMSAP3, ZNF569, MTO1, ANKRD34A, CDH11, ETV5, MRPL58, HMBS, TIMM9, KCNA2, METTL15, PNOC, IDH1, DIAPH2, KMT5A, CDC42BPA, NEMP2, DUSP7, ZNF383, ADGRG2, SDHAF3, GFOD1, PAAF1, KAT14, BLVRB, SUPT20H, ADM2, GAP43, OTUD1, CETN3, IGF2BP1, OSGEPL1, FOS, TMEM178B, POU3F1, TRAPPC2, ZNF485, EPC1, DNAJC6, POLI, ETAA1, MEIOB, PRELID3A, MAFB, CCDC14, SEMA5B, CEP41, UBXN2B, PHF14, RNF141, CER1, RAD54B, DDX21, RNF113A, HNRNPDL, RAPGEF3, ARID2, DNAJC12, TLCD2, PRKD1, MRPL42, RPUSD3, TOMM20, FAM8A1, SCAPER, SLC34A2, EARS2, AP1AR, ANKRD63, CCDC7, ALPG, SLC6A15, UBL3, RAD51AP1, TSLIG3C, ERICH2, ARHGEF2, DCLRE1A, RBM39, BAHCC1, DCN, AASDHPPT, FERMT1, MSC, OCA2, SFXN4, XKR5, EXOC6, IRF2BP2, POLR1F, RFLNB, JPH1, DPF3, SLC6A9, TBX3, COG5, C8orf33, GOLGA6L9, ACACB, SNRNP48, CACNB1, GPR162, ADCK1, ZHX2, NOP58, EIF1, LMBRD2, GAR1, ZIC2, SLC30A5, GPATCH8, SCRN3, PRKCB, TMEM17, THAP6, GCFC2, ANKRD42, RECQL5, EIF2D, LYRM7, DCP1A, VPS13A, CCDC138, SLC19A3, GPR146, SLC25A37, EBAG9, DNAJA3, TRHDE, HERC4, MAPK6, NCR3LG1, HOXC11, MYO16, OMA1, ADAT2, RFXAP, ZNF565, RAMP1, CSMD3, PIF1, GFI1, GDAP1L1, TARS1, UNC5D, FRRS1, PPP2R3C, VSTM2L, DHRS3, KCTD18, DHODH, CHCHD10, ACVR2B, POLL, PTPN13, VWA8, FAR2, PCF11, CFAP107, RAP1GAP, CGGBP1, EIF4EBP1, FAM217B, MCCC1, SIAH3, ERI2, RTN4RL1, GATAD1, ATXN2L, CYFIP2, PRRX2, PLD6, PARD6B, ABRAXAS1, KIFC2, CEACAM21, GLG1, KASH5, DENR, ZNF630, ARF3, RPP25L, GTF2H2, WRN, TRA2A, CRYL1, CDK5RAP1, GDAP1, ITPR1, HIRIP3, RWDD2B, TWIST1, NIFK, PAX7, NOTUM, PRPSAP2, RAB3IP, FABP6, OAS1, AKNA, CCK, TTC39C, RCL1, TMIGD2, MARK3, ETS2, BMPR1A, IARS1, IMPDH2, GYG2, HAUS4, ABITRAM, PYROXD1, MDGA1, MPP7, RREB1, RDH10, RHOT1, SNX18, DTD2, BNC2, MYC, PIP4P2, ZIC5, IL20RB, CD83, DARS1, C1orf226, TOGARAM2, SWT1, TET3, KCNQ5, IPO5, ZNF280D, ADGRA1, GOT1, PRMT3, ACTN2, SLC25A15, PEX1, RBPJL, TFAP2B, GRM2, DLG2, PTPDC1, OTX2, COQ5, WASF1, C10orf105, TOM1L1, SLC1A3, CDPF1, DUS4L, LTO1, POLR3G, BIRC7, KICS2, FBXL4, KBTBD11, TYW5, ZNF691, GABRG1, ZNF181, STC1, CHD9, TEX15, ZNF696, ADRB3, ARHGEF33, PMS2, RUNX3, KRT12, GRIK3, TADA2A, SLC35F2, ASTN2, ATXN7L1, PDSS1, SYCP2L, PHOSPHO2, OR4E2, RASGEF1B, NPTX2, SLC35E2B, C20orf96, SYT12, EPB41, C9orf40, ALDH1L2, RBM11, FAM86B1, GRIK5, E2F8, PPM1M, PRRT4, SLC16A7, HMMR, PRAMEF1, SH3YL1, NPIPA5, RNF182, NIBAN1, GNPNAT1, PCP2, KIF1A, PELI2, ZNF674, WDR5B, PADI2, FZD1, THUMPD2, TRIQK, TPBG, ANXA2R, PMS1, ERBB4, MYCL, ORC2, RCOR1, CTH, RGS7BP, CCDC152, LONP1, TSTD1, ZNF41, ATP1A1, OXLD1, PLCH1, PODXL2, PNPT1, ZNF507, KATNB1, U2SURP, RUMY2, FPGT, TMEM132B, CYP24A1, HDHD2, KIF15, GPCPD1, TADA3, ZBTB6, SLX4IP, ZBTB26, COX20, RRP15, SYT6, FAM184A, AGA, LYAR, PARD3, NKAIN2, SLC7A2, EXOC3L4, NAMPT, CSAD, TET1, FAN1, NEXMIF, XPA, ISM2, ZNF276, MCIDAS, GTPBP10, MAP2K6, NUDT11, MKKS, NHLRC3, CNTN5, ACADL, ERMP1, ORC5, CTNND2, KDSR, CHURC1, CDH4, COA5, GPR27, CRACR2B, LARS1, IL11RA, FAM184B, OXCT1, HLF, CES1, EPOR, PKP2, MRO, TFAP4, XPC, ANKS3, HIPK1, ZNF511, UBE3D, TEX13B, NICN1, CYP2R1, TMEM161B, PRAMEF2, ZBTB7C, UBE2W, BCL6, TAF1, DENND2C, NPTXR, CDK10, OSTN, CEP20, AKAP7, RBM41, DPYSL3, TIPRL, CEBPB, PAX9, SH3PXD2A, SLC44A1, DPY19L3, GPR17, NUDT10, DDN, STRBP, SKA3, TRAP1, ARL14EP, GFPT1, KIAA0586, ARAP2, PRR3, CYP2S1, YOD1, ADPRM, DPCD, TLR5, AASDH, STX16, TMEM129, CD79A, EYA2, CHCHD4, SLC7A5, RTN4IP1, INTS6, NOS1AP, GLCE, ZC3H6, NEK3, ZNF654, RAB11FIP2, PRX, WNT5A, WDSUB1, PTGER3, CAPS2, AK1, POLK, NAAA, ICAM4, GZMM, C19orf44, FEZF1, XDH, NARS1, DPH5, MIPOL1, UFSP2, HSBP1L1, MTHFD1, N4BP3, MFAP4, HPS4, PRAC1, SLC7A10, YARS1, CMBL, CACNA1I, BICRAL, GUF1, ARTN, CD55, ZNF343, RAX, LONRF1, COL27A1, FOXN2, GPAM, SYNE1, NUDT12, ZNF395, CCNB1IP1, C1orf21, AP3M2, ATP1A3, RAB24, DOCK11, CCNO, CCDC134, DET1, MBLAC2, HNRNPA1L2, MRPL48, GLI4, DUS3L, HSPA9, TRAF3, THRA, SLC23A2, POP1, SLC4A5, TMX4, UBIAD1, SHISA9, SRRM4, KCNQ4, ADRB1, IDH3A, MMAA, CEP95, ZCCHC2, MTIF2, RASAL1, COQ7, PKHD1, MTM1, SLC17A7, MSR1, PLA2G4A, KCNC3, ADGRB3, MLH1, MMAB, AR, TMEM143, FOXF2, PCGF5, TMEM91, ING5, ABHD18, SEMA3C, METAP1D, PECR, WDR17, HOXC4, GJD3, PSTPIP2, CCDC59, NAB2, LIN7A, ABHD14B, PTGR2, GYS1, WWOX, ARRDC4, STK32B, MCEE, CCDC18, THNSL1, TPCN1, IFT88, DPH6, C7, ERLIN1, RAD50, NDUFAF2, GSTA4, ODC1, BMP6, SULT2B1, PIK3R1, MYEOV, U2AF1L4, KRT10, SHISA7, MAGI2, CACNB2, C5, LOXHD1, ZBTB34, ESPL1, FKTN, NOB1, SAXO6, CLMN, ENOPH1, BNIP1, SNUPN, MID1IP1, PLXDC2, UCHL5, KSR1, GDPD1, PROM1, GATA3, AIRIM, BBS4, MRPL24, TSTD2, HAX1, PTPN5, TRIM66, TTLL6, MRPL39, MAGEF1, CEBPG, ZNF280C, FGF19, ZBED8, MRRF, RMDN1, POLR3C, PGAP2, TCP11L2, ODAD4, PRPSAP1, ASIC2, CEP83, MRPS33, QTGAL, LOC728743, DDIT3, CYB5R5, PPAT, MYOM2, WASHC1, HS3ST2, IKZF2, FGF12, C17orf58, DDX50, DHX33, CLHC1, SETD3, SLC7A1, IFT74, F3, SCMH1, ARHGAP15, LDB2, DTNBP1, CCDC125, ZSWIM6, DAPK1, TRMT1, NSMCE1, E2F5, BCAT1, KCNC4, SNAP25, NAIP, PCCA, ADCY5, ARPP21, FAM167A, PRELID3B, TMEM116, NPAS1, PPARGC1B, EDA, TIMM8A, CEBPA, FANCE, RFC4, HS3ST4, POU3F3, ZCCHC8, CLASP2, TFB1M, MTX3, BOLA3, IBTK, TG, RCHY1, APELA, FOXP2, C17orf107, RFK, GDF6, ZDHHC21, ICAM5, SUMF2, RRS1, ZNF839, ERICH5, PBX4, ZNF703, TAFA5, PPP1R1A, DYRK4, EIF2S2, XG, HOXB13, TTYH2, MRPL30, CYC1, EHHADH, DMAC1, MCUR1, STUM, RAD51D, PLPP2, LMBRD1, ELP3, SLC9A8, PDE9A, PAN2, IRAG1, ZBTB38, SGCG, ELMOD1, DDR2, FUT9, TRIB3, ALDH5A1, PER2, ALPK1, RTCA, TSEN2, PPIL6, RALYL, CDK13, NOAZFP, CLMP, TTC27, MRPL46, C15orf61, KIF27, OSBPL6, MYH15, KLF15, BCL11B, IQSEC2, ADAMTS10, LRRK2, IFT172, MRPS31, HEMK2, DEMA1, C6, PREPL, PHOSPHO1, SOS1, CARS1, PAX6, MTRR, FBXO41, ZNF783, LOC728392, TARBP1, ELN, ZNF692, CLDN15, USP44, CCNB3, LUC7L, SYN1, PALS1, NUGGC, MRPL57, TAFA2, ZKSCAN2, CEP290, ABCE1, COX19, NECAB1, MORC4, LRIG1, LSM8, METTL23, ACTR3B, ALKBH8, EXOSC8, SLC7A7, CPNE4, JARID2, MLLT10, USP2, BCL2L2, CLYBL, DUSP19, DRD1, ABI3, ZBTB2, TMEM223, FAHD2A, SLC25A21, KIF14, STEAP1, KATNAL2, BMPER, CENPK, TRIB2, BRSK2, ALDH2, MOV10L1, SCML1, WDR31, PAIP2B, PDE1B, OAF, METTL4, ITFG2, FNBP1, IQCB1, TXNL4B, PLCG2, TXNIP, SETD7, SLTM, DNPH1, MRM1, SLC18B1, ATF6, NFKBIB, CSPG5, STON1, SREK1, MATK, ZNF641, PRPH, PC, MRPS5, AGTPBP1, TRAPPC11, HEATR1, RPL22L1, CEP135, CACNA2D1, SIRT1, DBT, SMOX, NAPG, EEF1AKMT3, CARF, ZNF550, CSTF3, PGGHG, INTS13, CBX4, BRWD3, NPM3, TCEA3, TM6SF1, GLT8D2, BTF3L4, DMAC2L, NRN1, ACAT1, LARP1, UGT3A2, ZNF740, LMLN, ADGRA2, MRPS18B, ERMARD, SSH1, YPEL5, ZFAND1, LENG9, HDDC3, CIROZ, PADI1, APCDD1, COL21A1, TCTA, CARNMT1, SLC10A6, HNF4G, GXYLT1, PAQR5, KMO, TMEM186, SOSTDC1, SMPD1, REPS1, ARL4D, MDM4, POLR3B, AMER2, HRK, PREX1, OGDHL, PKNOX1, GIN1, MCRIP2, GEMIN8, PSMG1, CDK14, HECTD4, XYLT1, PROSER1, BTBD2, CEP120, HK2, TNFRSF11A, YJU2B, IRS2, MAP3K15, KIT, RAB3IL1, SPG11, DGKD, RAVER2, RBM47, MDFI, NBAS, PDCD5, CLK4, CDKL2, LRATD2, COQ8A, PNMA2, BCS1L, HES6, GRK5, MINDY2, GRIK2, TMEM70, LZTFL1, DUSP26, BRINP1, MAPT, ADRA1D, RPH3AL, TMA16, DNAJC19, CALN1, SERTM1, GALM, IGF1, CEP44, RAB3A, TENT4B, LUM, ARHGEF4, LPCAT4, MAPDA, IMPACT, TTLL12, PGLYRP2, GFRA2, NBPF3, MGAT4A, PUS1, SDR39U1, SLITRK3, FAM156B, SLITRK4, EVX2, GCHFR, GPR137B, DGAT2, GRM8, POU3F2, S1PR2, UFM1, YTHDC2, PDP2, MAMDC4, NPY5R, CPEB2, ANKMY1, FCGRT, MBTD1, LMO3, FIGN, MRPS35, COXFA4L2, FAM13A, TCEA1, CEP63, SOX12, RTKN2, ERLIN2, GRPEL2, CYP2F1, CITED2, SAG, NUDT3, WNT10A, RIOX2, NGEF, DDX59, RYR2, SAXO5, CCND2, ANAPC16, ZRANB3, ODF2, TRUB1, OBI1, KATNA1, TTC33, TRPM4, FAM216A, POLR3D, PPCDC, ZFP69, GRB10, EEF1E1, EEA1, HLTF, MATN2, AGL, RANBP3L, SOX9, TIMM44, ZNF558, CTCFL, SEPSECS, TSHZ3, AMN, NT5C, DYNC2H1, SLC38A5, NEK1, CPSF2, SLCO5A1, UPF3A, KDM7A, FLRT1, HOXD13, TMEM38A, COLGALT2, PTPRC, ADRA1A, TRAPPC6B, CFAP97, PPFIA3, ARHGAP19, IGSF21, PLPPR4, ABCA1, SNTB1, HSD17B8, TRPT1, SSBP2, RAB11FIP1, FARSB, JAKMIP2, LRRC4B, TOX2, COA4, HDDC2, IRS1, PBK, ABCB6, TMCO6, CNNM1, POLG2, SLC35A3, CALCOCO2, PAX8, NKX2-2, CLSTN2, STAR, RINL, LYSET, MAB21L3, RUBCNL, CDC42SE2, PLPP6, SIRT5, FDXACB1, KHK, PALM2AKAP2, CAPRIN2, ANKRD27, PHKA2, ALG10B, DSC1, AMPD1, SLC25A30, PCDH8, ADGRF3, METTL6, EME1, CMSS1, PIGV, PTCD2, LANCL1, TOP1MT, CES4A, CTNNA3, TSEN15, SLC4A4, TRIM25, SATB1, ACKR3, RIPOR3, DOC2A, ERFE, TMEM170B, RETREG1, CLGN, PRDM13, DNAH10, SNX30, CPS1, SLC43A1, GRP, ZP3, PXK, TRDMT1, PRMT8, FSD1L, CUL9, CDS1, NOG, CCNA1, EDEM3, EPHA3, TBC1D31, PTCHD4, NKX6-1, FBXO43, H1-0, TATDN3, MTX2, KCNG1, PM20D2, ZNF391, CEP19, ALPL, FGFBP3, MIA2, OTUD6B, RSL1D1, PCMTD2, PDE4A, GPHN, TMEM71, HJURP, P2RX5, TSPYL2, DKC1, TAF4B, LIAS, MEIS1, GOPC, ADAMTS13, PTER, RNF125, KCNH3, XAGE2, SECISBP2, KLHDC7B, DEPTOR, GAS1, VRK1, RMND5A, ABHD6, KANK3, SLIT1, VCF2, GSTM4, CSPP1, DNMBP, ERCC5, RNFT1, LETM2, DCAKD, INO80, TRIM43, CLPX, TAF1D, COQ3, STEAP2, SVEP1, L3MBTL4, MISO1, ZEB2, ZNF512B, HABP4, ACAP2, JHY, ENTR1, KRT27, ABHD10, DARS2, MTRF1, DMXL2, LPAR1, MAN2C1, C6orf120, GLDC, AARS1, ALKBH2, SLC39A4, TMEM268, TSNARE1, ESRP1, ALK, R3HDM2, MYEF2, FJX1, KLHL27, NKX2-4, AIMP1, PUS7, PTPN22, TMEM267, ANGEL2, SAMD11, RPA2, ACADSB, DHRS13, ZNF202, BORCS7, ELMOD2, CGREF1, TMEM119, HSD17B6, BEST1, UQCC6, CENPE, SDK1, WDR74, SUGCT, MPC1, RHBDD1, XPOT, LRIG2, NSG2, C4orf36, MTR, TRMT13, VAV1, ESRRB, TMEM243

Column: mmc6.xlsx-SKNMC_upregulated_genes-Gene_name
Genes (2278): SLC6A20, LEMD1, MVK, MAMSTR, PDE7B, MLLT11, GIMAP6, JAM2, MEX3B, GRIN3A, MXD4, FSCN1, MPZ, MMRN1, EIF2AK3, TLE1, RBMS3, HECW2, STMN4, PRDX1, APOL2, COL28A1, RHOJ, ARRDC3, TMEM154, TMEM117, INPP4B, TAPBP, CMTM2, RETREG2, CUBN, RNF41, LY6H, MCF2L, MTCL2, NICOL1, MND1, NANS, CSH2, SOST, FAM222A, SPTAN1, MARCKS, SRSF8, NXN, PKM, PMEL, SEMA3A, PCSK2, APPL2, STEAP3, HSD11B1, MDK, SAMD3, PDE4B, EFR3B, HECTD3, PKP3, ABCA13, ERICH3, MEF2C, POGLUT2, CDON, PLXNA2, NUAK1, HYCC1, AKR1C1, ZSWIM4, RASSF2, SLCO3A1, C12orf75, ELL2, EDNRB, MUC13, GBP3, PARVA, CYP1A1, HSPB1, COL18A1, MAF, S100A16, TSPAN15, TNXB, ATL1, INKA1, MC5R, FRMD6, RASSF5, COL1A2, CYB5R3, SMAD3, NEO1, PLA2G4C, EPHA2, P3H3, CYTH3, GLRX, FZD8, GLIS1, LASP1, DPP4, TLN2, ADGRG1, XBP1, METTL9, ZNF804A, MAP4K2, TP63, HAPLN1, RBMS2, GADD45A, RPS6KA1, GLRB, MGP, PLEKHG4B, FCHSD1, ABHD17B, DBN1, LRRC8C, TYMS, EMCN, CLEC7A, ABR, ENTPD2, SLCO2A1, HMGN3, CDKN1C, SLC36A1, LANCL3, GABARAP, FGF1, SPRY4, CRELD1, GPT, MEIS3, SHANK3, GBX1, SHF, MYCN, RNF11, KALRN, CSHL1, FAM131B, WNK4, SULT1A1, CRK, FURIN, ANXA6, FAM50A, CLEC1A, PLEKHO1, GIMAP2, PLXNB3, ARHGAP1, SCARA5, EPHB4, BLVRA, TP53I13, GLUL, IL1B, SNX21, CD276, CLEC2B, TTC21B, KYNU, PLPPR3, CSRP2, GLI3, FNBP1L, RHOBTB1, TNFRSF10D, KLF6, ITGB1, SLC1A7, ZNF385C, DNAJA1, AVEN, ZNF287, AOPEP, CDR2, RMC1, GPM6A, HLA-C, NDNF, KCNQ2, CD36, CASTOR2, EYA1, MSRB3, TINAGL1, ADCY6, MEX3D, DOCK4, ADAM12, BMP1, PAM, RTL8C, PCDHGA1, MAP4K4, ITGB4, SLC25A45, MEST, CTSO, PCDHGA11, GMPR, SUFU, DYNC1H1, MYO6, SLC16A3, SUSD2, RYR1, CILP2, SEMA4B, LYPD6, ARHGEF5, IL7R, GNAI2, SLC20A2, SH3D19, FFAR2, PSME2, ACE, CAMK2N2, GPNMB, SGSH, AKT3, IL33, NEU1, YES1, NEURL1B, TIAM2, PCDH17, ZFP36L2, RSU1, ERV3-1, TRANK1, EHD3, ITM2B, CMTM3, SLCO2B1, CD68, SACK1H, ATP10D, LGALS12, LGALS3BP, ADAMTSL1, THEM5, FBXO32, SIX1, SFXN3, ACSS2, PIANP, DGKA, SLC44A5, PDGFD, GSN, PRPF18, PALMD, PTMS, PCDHB2, SELENOW, PCSK7, TPM1, DLL4, CBLN2, ADAMTS1, SYT11, SLC45A3, PGF, ATP6V0E1, LAMA5, PTPRO, CXCL1, ASAP2, TCIM, CAVIN1, ARFGAP3, FZD4, CERS5, OSTM1, ADAT3, FUCA1, SNX22, GLTP, CSPG4, ACER2, FAM89B, RASA3, TMSB4X, PPP2R3A, LACTB, WNT7B, TUBB4B, HIP1R, CTSL, SFRP2, RGS9, GAD2, MAMLD1, CACNB3, NOL4L, THSD4, TMEM165, CAVIN2, KCNH2, BNIP5, RASGRP3, AFDN, YPEL1, IER2, TNS3, AQP1, LOXL2, MMP25, FAXC, GPC4, GALNT9, SDC3, PIMREG, AKAP12, GCLM, ZSWIM8, LDB1, ELFN1, ARHGAP29, FAM219A, TUFT1, TMEM132A, HIVEP2, MAEA, UNCX, CPXM1, CDH5, TM4SF4, HYAL2, CYP27B1, HAPLN4, DAB2, GAB2, CCNQ, CSRNP1, ALS2CL, HSP90AA1, PGRMC1, ZNF436, LOXL4, SORBS3, HSPA1A, CLIC1, TP53I3, EPHA7, SOX13, KCTD21, SMAGP, RIN1, F13A1, TMEM25, MRC1, ST14, TSPEAR, CELSR3, PTPN3, GRIA4, SUCNR1, HK1, APOE, EPHA1, RTL5, ROBO1, DMRT2, ZNF486, SV2C, SRGAP1, TOLLIP, VSIG10, CPAMD8, IGFBP4, LSS, CISD2, ADRA2B, NR1D2, NXPE3, ACSL3, SIRAL1, ARL4A, ILK, HAUS8, MAP3K1, CD79B, LYPLA2, UNC5C, C1QL1, UTS2, AXIN2, ITPKB, C8orf58, KIF5C, DRAXIN, SLC1A4, RIMKLB, DES, SLC44A2, MAP1B, SCD5, PLXNC1, SERPINB7, NCK2, BCAM, RASGRF1, FLOT2, MCUB, ISG15, SDC2, COL4A1, PTGFRN, CTXN1, NFE2L3, ATP1B1, DISP1, PLAAT4, CA8, MROH1, ADARB1, CD82, FDFT1, IL24, BIN1, B3GNT2, RAMP3, ITIH2, S1PR1, PCDHB12, NCEH1, PLA2G15, FOSL2, RAB27A, PDLIM3, SAMD9L, CARD16, IFIT5, SGMS2, RNF38, IL4R, SOX11, TNFRSF12A, MAN2A1, F2R, PRKD2, BOK, CLCA2, GJB5, PCBP4, HSPA1B, SLC43A2, CDR2L, CD93, SNTG2, HSPH1, ITGB8, IL1A, SOCS1, MOB3B, DSE, THBD, PELI1, HELZ2, MEX3C, ATG9B, PALM, RALB, SLC25A44, CCNE2, FADS2, CCDC177, MSN, SPAAR, CRLF1, GABRA2, PSMC4, LAPTM4A, THSD1, LGALS7B, SPAG1, TYRP1, PITX2, DIPK1C, ZBTB8B, GJA4, HOXD1, KIAA1549, TUBB2B, DLX5, PCDHB3, FAS, LRRC8B, KIF26A, PRELP, RGS2, SEC13, UBALD1, SULT1E1, PPFIBP1, NRBP1, HOMER3, VPS18, SARM1, RASIP1, UNC45A, LRFN5, GNG11, KLHDC8B, ACTN1, NATD1, CD81, PSMD1, IRGQ, PTGR3, SH3TC2, COPB2, PALLD, SLC61A1, SERPINH1, CARD6, ARHGEF35, APOLD1, GPRC5A, REEP1, MPRIP, TXNDC17, ENG, RAB11FIP4, CDKN2C, RAMP2, TCTN2, NIBAN2, FYB1, EBI3, DIP2B, TP53INP1, LGR4, PCDH10, NLRP1, PI4K2A, PPP1R3G, MMD2, TPST1, TLX1, PTPN21, UBA7, SLC38A7, EHD2, CRYBA2, FBLL1, SLC22A17, TBK1, P4HB, STARD10, SNAI1, CYB5A, SLC67A1, LHX9, IFITM2, PACS1, PNP, TMEM214, AWAT2, UBE2L6, CD59, PLAU, MAPK8IP1, UTRN, GRN, MYO7B, PDCD6, RDH12, IP6K1, CALD1, ANKS1A, ARHGEF3, PKD1L1, IGFBP2, ITPRIP, CERCAM, PPIB, RIPOR1, CARD10, TSPAN7, SH3BP1, TMEM190, QSOX1, PLPP7, CSGALNACT1, TLCD4, DYNLT1, LFNG, RFTN2, SH3BP5, KIF3C, ECM1, CAPN5, TNNI1, SAMTOR, KITLG, FBXL7, BCL2L1, SRPX2, KRT14, PIK3R3, PIEZO2, CHST14, PKIB, PLEKHA4, MT2A, DCLK2, CTSA, LMO4, SYNPO2, TENT5C, PBXIP1, TFEC, PRR16, TPRG1, CITED4, TBC1D2, COL2A1, FN1, CPQ, SRGN, TMBIM1, ATP6V0A1, HEG1, GRM4, PAPSS2, GPRC5C, NDST4, FAM111B, SIDT1, DSP, TMEM184B, ARHGAP42, MMP9, CASTOR1, TMEM233, ELOVL1, SPNS2, ZNF483, TSPAN8, MIMS2, GRID2, FMNL3, FLYWCH1, RTN1, DHX8, ANTXR2, GPR132, TNS2, CSNK1E, PCDHB10, OTOGL, HTR3B, CCDC50, CANT1, CHRD, MINAR1, SHISA3, PDE1C, CST3, CCDC80, APOL1, MAML2, PRKAR1B, HERC6, RAET1G, ST6GALNAC5, EBF2, SDF2L1, EPX, SNX14, TGFBR2, CCDC33, LAPTM5, SCN9A, CD200R1, PREP, TFPI2, COL11A1, FBXO30, FHOD1, IL13RA2, ULBP3, CTNNA1, VMO1, WDR81, SMIM24, DNAAF11, IGSF10, NELL1, EXOC3L1, ICMT, SEMA3B, PHLDB2, MAPK1IP1L, VPS50, APOL4, HUNK, RTN4, SLC35A2, PYGM, MMP17, CXCR4, ADGRL3, TNFRSF19, ZNF697, SHFL, VASP, EHD4, LDAF1, PRKAR2B, PPP1R14A, STT3B, FLRT3, ARID3B, SERINC2, TNFSF13B, DNTTIP1, ERAP2, TGFA, CHD7, LRCH1, SNX10, CFAP57, SORBS1, TUBA1A, MTSS1, INF2, PLS3, CNN3, CLIC5, MATN3, PRKCD, TTLL7, HDGFL3, ASTN1, HCCS, PDE1A, GSDME, ARVCF, ACTR1A, CLPTM1, CHPF, MVD, PCDHB14, VSIR, RNASE4, RPS27L, ESAM, ABHD17A, RRBP1, SMPX, SSH2, HBP1, ERBB2, ZNF217, OLFML2A, ARF6, CTSC, TUBA1C, RIN2, ATP8B2, NEU4, PHACTR2, NPNT, GLIPR1, AQP10, LRRC3, MAP3K11, OLFM3, MYO5B, RNF157, DOLK, MFSD6, PITPNM1, NFKB1, SPSB4, UFD1, MSRB1, PABPC4L, ECE1, GAB1, PERP, DLL1, VAT1, CD2BP2, PTPRH, P2RY1, ARHGAP23, GATA5, ENAM, GCG, DTX2, NEDD9, SLC25A29, RECQL, TNFSF9, VASN, IRF2, USP9X, KRT17, CRABP1, IPPK, TPST2, NETO1, PXDN, CORO2B, ACSL5, NT5E, EPSTI1, RTN2, KCTD11, EPHA5, GPX2, ST8SIA4, PCDH11X, SUPT20HL1, MMRN2, HBEGF, NINJ2, GRIN3B, SQSTM1, GRAMD2A, KIAA1210, TJP1, BACH1, ECEL1, PLEKHF1, EMP3, SLC4A11, VCL, MAP3K7CL, SYNPO, SERPINI1, VIP, RAB6B, BCAS1, TBC1D1, DHCR24, ZG16B, C11orf87, THSD7A, IGLON5, COLEC12, PCDHA5, ABCC4, TDRKH, ZBTB18, ATP13A2, FRMD8, SP140L, MYO9B, ACOX2, CACFD1, LCP1, ITGA1, CCDC92, RHOBTB2, USP53, LDHA, RASD2, ZFYVE1, FKRP, TRAM2, GPC5, ST6GAL1, ANKRD50, LPAR5, PAK3, ARFGEF3, SMS, MANBA, MACROH2A2, KLF5, AHR, BTD, ISLR, SBK1, TNFRSF1B, GM2A, UBTD1, FHL5, PRSS23, EGFL7, ITGA4, PRKCA, SLC22A23, MAGEB3, IFI44, TMEM213, PDK3, CORO1A, GPR68, PBX3, FRMD1, BTN3A3, CNRIP1, GPR37L1, RBPMS, SHC1, IL31RA, CX3CL1, DENND2B, SLC9A1, BRME1, TGM2, STK17A, DUSP3, NLRC3, TRAK2, ORAI1, TMEM9B, HEY1, ZFP36L1, TMED9, EVPL, PROSER2, CASQ1, GGT5, SPN, CALHM5, IL17RE, SEMA4C, MB21D2, PDE4C, ZNF669, PRKCE, MAP1LC3B, CNIH2, SAMD9, GPRIN1, MAPKAPK2, RFX2, PTP4A3, DDX60L, BHLHE41, TUBB2A, CDK2AP1, MACF1, SPATA20, IFITM3, BZW1, DAPK3, SYT5, YPEL3, GDF15, GLIPR2, SELENOM, RAB6C, KIAA1549L, MMP1, TRIM24, BRINP2, RNPEP, P3H1, EBF4, APOD, RAI14, SMURF2, HMCN1, FEZ1, ESYT1, S100A13, FXYD6, HLA-E, KLHL13, MBD3L3, SLC35E4, ASPH, NTSR1, CNDP1, STRA6, ST8SIA1, CAPN1, TOX, WNT11, ULBP2, PLCB1, IQGAP2, KDELR1, TMPRSS9, SAT1, IFFO1, NRAP, ATP11A, WDFY1, LRRC32, ADAM19, SMIM12, ITPRID2, ADSS1, PARD6G, SP140, ATAT1, DCBLD2, PPP2R5B, SEMA3F, VIPR2, RCBTB2, COL12A1, SLC35B2, STX1A, BCL2L11, SLIT2, SIPA1L2, TUBA4A, MAP3K6, ATP6V1H, BAMBI, PMEPA1, PTPN18, MME, SURF4, COQ10A, GAPT, SLCO4A1, FSD1, NUTF2, PNRC1, LRRC20, GALR2, ETNK2, ZNF358, CORO2A, PAPPA2, SUPT20HL2, AADAT, CTSH, KCTD17, NHSL2, DNAJB1, C2CD4A, PIGZ, TMSB10, ST6GALNAC2, ZBTB46, COL5A2, NACAD, ULK1, PIK3CG, SCNN1A, THBS2, COQ10B, CNKSR2, TMEM121, TTYH3, CELF5, MOSPD3, USP35, TMOD2, FLNA, ADCY1, RNF43, ZNF385B, HAS3, HDAC7, MAPK8IP2, C2CD4B, ARPC1B, BLACAT1, S100A2, CALCOCO1, CALU, IL11, ITGA11, DNAAF3, GALNT1, TSPAN17, AFAP1L2, GRIN2D, TMEM151B, MIDN, ANGPTL2, CAP2, SYNJ2, USP12, SNAP23, FILIP1L, ABHD8, IGSF9, SERPINE2, LNPEP, TAOK2, NEGR1, LAMP5, JCHAIN, GABRD, AMIGO3, GPR137, IL17RC, STRIP2, TMTC2, SEMA7A, DIPK1A, SLC15A3, DOCK5, PPIC, SCPEP1, AGTR1, ANKRD6, COL4A2, GCNT4, LIMA1, BMERB1, STK10, SOX8, NGF, MYO1C, CDH2, GP5, CRYBA4, SEC23A, PCOLCE, SEC14L2, ZNF750, NUAK2, ANKH, SMARCA1, UPB1, TNIP3, GNB5, CRYGS, DNAJC3, STK17B, LOXL3, SORT1, TUBB4A, ITGA3, GALNT16, ZP2, CHCHD7, GBE1, KCP, QKI, KIAA0930, IFI30, RAB31, MAST4, FNDC3B, FNDC5, RASSF9, HIC1, EXTL1, AQP3, XKR4, ARSB, GAB3, TDRP, SHROOM4, NHSL1, SHISA6, RET, MEGF6, BAIAP2L1, FBLN7, SPOCK2, CDK5R2, PTPRD, NUCB1, ADAMTS8, IFNAR2, A4GALT, RGS3, KPNA2, CTNNB1, AFF1, ZCCHC12, CD300LG, ZSWIM5, COL6A1, HOGA1, OSBPL7, CRACD, XIRP1, MYORG, PDLIM1, STARD8, TRPV4, SRPX, ANO1, SEMA6C, KIRREL1, LOX, DCLK1, MPP4, DISP2, GAREM1, AAMDC, TIE1, PYGB, RELT, GRIN2C, CLDN5, LAT, PTGS1, PCDHB7, CCL20, TMEM59L, AP1S2, NFATC2, QRFPR, ANTXR1, GJA3, CNTNAP5, DIPK2A, LTBP3, PARM1, TNNT1, KLHL6, LRP12, THSD7B, AMOTL2, TRIM22, RNF150, PCDHB16, PAK5, SETX, EHD1, SEMA6B, CXCL14, MAP2K3, NTN1, SGCZ, TRIM5, WNT6, PHLDA2, SLC39A7, SDCBP, CRTAC1, KCNN3, PCDHB8, CALB2, ANKRD13B, GASK1B, METRN, FSTL1, TMEM45A, WWC2, ITIH3, EXOC3L2, ENDOD1, DNER, B4GALNT1, ZYX, MYOZ2, ZDHHC23, ANXA1, SLC6A17, GH1, NFKBIZ, SOX7, ZNF117, FCGBP, CD70, WDR1, SLC22A15, TULP3, EFNA4, ACTG1, COL6A3, GLA, CALR, CREB5, CSRNP3, MGLL, ASB9, SEC16B, LMO2, TMEM87B, ETV6, STING1, ISLR2, CD53, CA11, ARSK, MAPK11, RECK, COL17A1, SQLE, PARP10, CHST2, CORIN, ADAP1, FKBP1A, ARMH4, MICAL1, SMIM10L2A, FOLH1, SRRM3, SEC61B, MAML3, RPS6KA4, NAGK, RAB34, CXCL10, WDR86, EPPK1, PKDCC, AP3B2, PYGL, TMEM131L, PCDH18, GIT1, ARMCX6, CRMP1, LMO7, HMGA2, LGALS9, TXNRD2, NET1, LY6K, TBX1, CD47, MELTF, RAP2A, CAMK2D, ZNF521, GPR137C, PIP5K1C, PDCD1, PRAF2, INSYN1, TPM3, RGS12, ANKRD65, MICAL2, RGS5, MYLK, NRXN1, FAM241A, CDA, CACNA1C, HSPE1, TLE2, ZC3HAV1, UPP1, SYT13, CCL2, PCDHB5, CEP162, CXCL12, TPTE2, LAMP1, APOBEC3B, ARHGAP17, SHD, PDCD1LG2, SH2D3C, ZFP57, ECSCR, CSF1, SYTL2, TDO2, S100A3, KRT7, BHLHE22, DNAJB9, CMTM6, BMAL1, PPP2R2D, HARS2, ADGRE1, TAC3, SEC22B, SLC16A4, MRTFA, MCHR1, MCOLN3, CTBP2, GAA, CX3CR1, FGFRL1, MED12L, NREP, CAMK4, TRAF1, ZNF792, FKBP9, HABP2, LAMB2, PSME1, MYL2, SSTR2, PLEKHG1, HOXC9, HRH2, MMP28, CDC42EP3, NID2, ATP1B3, DPEP1, PHC2, FGD2, RELB, SDC1, CDH20, SCARA3, ORAI3, PXN, FBN2, TMC6, RPS6KA3, TNFRSF14, TLL1, GFOD2, ZC3H12D, FBLN1, HVCN1, INA, ADAM15, INPP5A, VASH1, IER5L, DNASE1L1, GULP1, DCUN1D3, MCAM, OSR2, CD34, NMNAT2, SPARC, TREML1, ADRA2A, FXYD5, LRFN3, PCYT1B, ABI3BP, SHISAL1, SAMD14, SLC4A3, IFI44L, FLNC, ADGRG6, PLK2, ADGRL2, ZC3H12C, RASL11A, SCAMP5, SLC25A13, CABP5, ANO3, KCNMB4, SLC35F6, SLC14A1, PRDM11, SERTAD1, DUSP6, ANXA13, LAMA4, ACSF2, DNAJB11, EMID1, ROR2, MAN2B2, RIPPLY3, DEGS1, MMP10, ZFHX2, LGR5, ABL2, AEBP1, ARHGDIB, PDIA3, ZNF469, BCL2A1, BCAR1, TSHZ1, ZNF366, PIP4K2A, BMAL2, MPL, SERPINB5, TTC38, SKI, MAP3K3, TCIRG1, CYTH2, SP9, MYCT1, BHLHE40, EXOC7, GSDMD, HLA-DRB1, TTL, PMP22, SPRY1, ST3GAL2, POU4F2, FOXO1, SLC25A38, EFS, SHISA2, CHST12, NPC2, ARL6IP1, RAB3B, PTGFR, TUBB6, CNDP2, LIMS2, JMJD6, DBI, FAM110A, ATF7IP, CXXC5, COL6A2, CSTB, HHEX, TMEM176B, IFI6, IL17B, HMGCS2, CXCL8, VWA1, ARF4, COL3A1, KCNE4, FBLIM1, EPCAM, ENOX1, TP73, RUNX1T1, BTN1A1, DHRS7, PPP1R16B, UBASH3B, TNNI3, CHGA, SDHA, WTIP, IL17RD, TCEAL9, SLC2A3, DOCK9, PRODH, DKK3, NKAIN1, CD248, PLIN3, TNC, PLPPR2, SH3BGRL3, F11R, GBP4, PRRG4, PHACTR3, MRAP2, LAMC1, HSPG2, FEV, HSPA13, SEMA3D, GRAMD1C, MFAP2, A2M, TFPI, LRRN2, ZNF75D, WNT3, SCN2A, MID1, ZGPAT, SHROOM3, MAP7D1, SLC16A2, PSME4, VCAN, AGAP2, EPB41L5, ZIC4, CHODL, DACT2, ST3GAL5, RGS4, SPON1, SLITRK6, ARSI, DHCR7, CADM4, NEB, TPO, FOXC1, SH3TC1, SLC37A2, RHOC, ITPRIPL2, TRPS1, NDRG1, KCNN4, COL20A1, SMOC2, RERGL, LIMK1, ADAM23, GARIN1B, DDAH1, HGSNAT, FGD3, BAX, RGMA, TMEM37, EML6, SPECC1, PCDHGB7, SPTB, MYH11, ARID5B, TFIP11, HEATR5A, TAOK3, KIRREL3, MGAT5B, CHST1, IL13RA1, WFS1, AHDC1, CYBB, TSC22D1, NR4A2, CRHBP, MGAT4B, MRGBP, VAV3, ERAP1, PCDHA10, PON2, PCDH1, FADS3, DENND2A, H2BC12, BHLHE23, VIM, TGIF1, ICAM1, PFKFB3, CLSTN3, NPC1, NPLOC4, PLEKHG5, SEMG2, PLEC, PAPPA, B3GNT5, CXCL5, L1CAM, SPARCL1, ZNF10, LPP, ACP2, CALHM2, DPYD, DYSF, G6PD, CA4, MMP2, UGGT1, SYNM, CEACAM7, CABLES2, UBB, MMP14, DENND2D, PTCH1, DLGAP4, GNAI1, RAB8B, NR2F2, ADORA1, ZFPM2, CLDN23, PCLO, DNAJB4, IER3, EMP1, CPNE2, ENPP2, THY1, TBC1D8B, RFTN1, PIPOX, FAM222B, FCN3, HSD11B2, KRTAP4-9, GNS, PHLDA1, ELK3, AHNAK2, CAPNS1, CLN3, TCF7L1, SGK1, CIB2, ITPR2, NECTIN2, VOPP1, SH3PXD2B, IFT57, SYNDIG1, TSPAN5, ALYREF, PTAFR, SEC14L1, KRT8, NARF, PI15, TNR, TEX35, TEK, BEX1, SNAI2, PDIA4, PDE3A, GFRA1, PARVG, CHPF2, TAGLN2, IL6R, RAB17, TJP3, ANK1, CORO6, LGI2, FHDC1, SAA2, COL11A2, GABRB1, CD9, RNF7, PITPNM3, SIX4, SGCB, AGPAT2, CXCL16, ABHD15, NRP1, PCDHGA9, HIF1A, DLK1, HLA-DPA1, FBXW7, RAP2B, HMOX1, TSPYL4, SCUBE1, ACBD7, EMILIN2, KAZALD1, STX5, TES, LIPF, CLIP3, MFSD1, GUK1, CSF3R, MMP16, SH2B3, TENT5A, S100A4, SLC27A2, TRIM14, ARHGAP31, ZDHHC2, SERTAD2, NECTIN1, OS9, B3GALT2, KDM5B, SLC12A2, DYNC1I2, GTF3C1, TFAP2A, PCDHGC3, PDGFRA, ARMCX3, TMEM171, TIMP2, HKDC1, NECTIN4, ACSL1, TPD52L2, SOCS3, THBS3, TMSB15A, SUSD5, RNF122, IER5, CAVIN3, SIX2, CDK2AP2, GALNT2, TBC1D4, MUC7, CTDSPL, ELOVL3, LUZP1, TMEM50A, DENND1A, S1PR3, ACVRL1, PIM1, SLC27A3, TRARG1, NLRP3, MGST3, MICA, BEAN1, IGFBP5, MTCL1, ARHGEF19, DQX1, ICAM2, RBMS1, TP53I11, RNF19B, TIMP4, DOK1, CRIM1, CYB561, PLAA, CD24, TM4SF18, SACK1A, MGAT1, MACO1, POPDC1, RND3, GDPD5, FBXL18, DDR1, EPHB2, C1QTNF4, PCDHGA4, DRAM1, GPR65, ZNF365, FOXJ1, APLN, CNN2, TANC1, BEND4, MXRA5, IRF1, ANGPT1, S100A10, ZDHHC13, DOK7, PITPNC1, PPM1F, MYD88, ROBO2, FGF13, KDR, AP5Z1, STAMBPL1, PCED1B, GRPR, OGFRL1, FHL2, HPS6, TAGAP, PDLIM2, CA2, ZBTB42, CLU, ITGA5, MANF, CCNYL1, YWHAZ, STK38L, P4HA2, CEACAM1, COL9A3, MYOF, AP1M1, KDELR2, MSANTD3, FNDC4, TMEM200A, HEY2, LGALS1, IKBIP, MBD3L2, VDR, ITGA6, SCP2, P2RX4, INPP5D, PHYHIP, ELF1, BLCAP, DNAJC15, CBX1, CCNE1, FRMD4A, MED31, SOX4, REEP3, GLIS3, GIMAP4, GOLGB1, PSMD12, SMO, ROGDI, RORC, CREB3, CYS1, CTSF, SLC2A9, ACTN4, MFGE8, ST8SIA2, EFNA1, UGCG, HPCAL1, SIRPA, CDO1, ENC1, DCAF4L1, DNAJC22, TMED1, ELF3, ASXL3, ARL2BP, FGD4, UBE2E3, ARID5A, AFAP1, WNT5B, CREB3L2, UBE2QL1, SSPN, CCNG2, FN3KRP, PCDHB9, SKP1, KRTAP4-12, MYLIP, GPER1, NHSL3, HSP90B1, GDF3, CHRNB2, MAPRE2, SLC38A12, DSEL, EFCAB14, B3GNT3, ANGPT4, GRIK1, IGFBP3, OSTF1, ADAMTS7, MISP, MXRA8, GPC1, AMBN, SERPINB6, DRC8, LMF2, P3H2, MTMR10, CDKN1A, OSBPL2, NIPAL2, OGFR, DIAPH1, GABRA4, KANK2, PPP1R18, BGN, NETO2, DCAF12L2, MYL12A, KRTAP4-7, KCTD12, SCRN2, TPM2, COBLL1, RCAN1, RHBDF1, SLC2A1, BST2, SLC12A4, DUSP8, CLUL1, TMEM40, BOC, HLA-DOA, SHROOM2, FAT2, ANXA5, LAMA3, FOXC2, NPPC, CDH18, PTGER4, NES, ABCG1, C14orf132, ATP6V0D1, GADL1, PCBP3, CTSD, PINK1, DMRTA2, IFITM1, PECAM1, RIGI, DLC1, CTSB, FARP1, STAT1, CDC42EP2, VAMP1, NPTX1, SH2D2A, TSPAN18, TUBB3, MYH9, TMEM44, VEGFC, RASAL2, PIK3C2B, ARHGAP27, HOXB9, PRR29, ATP9A, ABCA4, SALL3, PLOD1, FASN, PHLDB1, FAM107B, WIPI1, SCN4B, KLHDC8A, CFAP206, SAMHD1, PHETA1, TSPAN9, SCUBE3, SLITRK5, DIO3, GORASP1, NDRG4, AMIGO2, CHRDL2, TANGO2, PDGFRB, ERRFI1, LYN, LOXL1, PARVB, MAGEB17, CFL1, RTL9, DYRK1B, C8orf48, DLX2, RIPK1, EXT1, FAM171B, WDR6, SSR2, CDH24, ZNF775, CETN2, MYL12B, NOS3, FGFR1, GJC2, CPA4, TLE4, GAL3ST1, HCAR3, AXL, ARHGEF17, SFN, PARP12, HSPA5, PCDH7, TRIM58, CD151, PRKCSH, PRAG1, VCP, ZSCAN2, AMOTL1, SCN3A, TGFBR3, PRSS12, PLN, LRP10, PHTF1, MAP2, GIPC3, DENND5B, TRIM8, EIF4E2, NRGN, RAET1E, ZIC3, PLAT, ARSJ, PDZD2, ATOX1, GPRIN3, COTL1, NIN, SLC2A6, SAA1, AIF1L, HMGCR, ITGB5, CALCRL, EFEMP1, SLC45A4, MYL6, GALNT10, B4GALNT4, APOL6, NKAIN4, SEC24D, NLGN2, ANXA2, COPS9, PTGER1, GNG2, MAP1A, PIK3CD, TMEM176A, GCNT2, RBP1, SPINDOC, DUSP5, FAM110D, ITGA9, DBNDD1, TAL1, DACT3, STOX2, PCDH12, MAP3K9, AMOT, PCDHGB2, CRIP3, NTNG1, KLF2, EFNA2, GBP1, PRDM8, PPM1L, C1R, BCL11A, BTG1, UBE2H, EXTL3, CASP3, TIMP1, PDGFC, CABLES1, PRICKLE1, STIM1, CEBPD, TMC8, FAM162B, NRIP3, LAMB3, ERVH48-1, SLC4A8, ACTB, C14orf119, MARVELD1, PCNX2, TESC, GLMP, NR4A3, C18orf63, GSG1L, HSD17B14, DAPL1, ANKRD10, GLS, FAM20A, TP53INP2, TCF7L2, DNAJB5, NTS, MYADM, TREM1, AKR1C3, GBA1, F2RL2, NRP2, MAN1A1, SYT4, BIRC2, PXDC1, LRRC8A, RIT1, PLB1, PCSK1N, ABTB1, FAM171A1, NRCAM, ADAMTS4, REP15, FAM241B, CNKSR3, FAM43A, GPR87, CD63, REPIN1, PML, SAMSN1, MMP15, PLXNB1, SCG2, LTBP1, KLC3, LLGL2, ARSA, STOM, MAPRE3, NRARP, CDK6, TRAF3IP2, GPR161, SEC61A1, GARRE1, SPNS3, KLHL4, SIRPB1, SFRP1, MGAT5, CEMIP2, DDAH2, TRIM62, ZIC1, GPR4, SAMD4A, BCAR3, LDLRAD4, ENTPD7, CD40, PKIG, GBP2, COL5A1, SLC31A2, TRIM29, PCDHB11, CEP68, PEA15, CDH3, RAB4A, CCN2, DOCK1, FGF5, ZMYND10, PID1, GNG12, PTGS2, TNFRSF10C, PSAP, DUSP4, PCDHGA6, CLCA1, IQSEC3, DEPP1, RIMBP3
